Paper: PMC7946919
Source: Rummagene, which extracts columns of genes from supplementary tables. Genes are given as human symbols even where the study used another organism, and not in the table's order.

Column: 41419_2021_3548_MOESM1_ESM.docx-2-Partner
Caption: PCR amplification using Ex Taq (Takara Bio, Tokyo, Japan) and specific primers (Supplementary Table **1**)  supporting information
Genes (12): AFF4, AHCYL1, BICC1, CCDC6, CREB5, MCU, OGA, PIBF1, PPHLN1, SHTN1, TACC3, WAC
